Gene lists read by software from the paper's tables and supplementary files (Rummagene). Names were converted to human gene symbols, whatever the organism studied; row order is not kept.

Genes (18): ACTN4, ARID5B, CAMP, CEBPA, CSF3R, FOXP1, FUT4, IRF1, LCN2, LTF, MMP8, MMP9, MNDA, MPO, NR3C1, PRDX5, PRTN3, YWHAZ
Column: pone.0246107.s010.xls-Normalised-Protein_Name
Caption: dividing each protein’s abundance by the sum of total integrated peak areas per sample (**S2 File**)  (XLS)  Click here for additional data file

Genes (565): AAAS, AAR2, AARS1, ABCE1, ABCF2, ABHD14B, ABHD15, ABHD16B, ABL1, ABTB1, ACLY, ACO2, ACY1, ADA, ADAMTSL4, ADAP2, AHCY, AIFM1, AIMP2, AK3, AKR7A2, ALCAM, ALDH18A1, ALDH1B1, AMER1, ANKRD50, AP5B1, APOBEC3C, APOBR, ARAP3, ARHGAP27, ARHGEF10L, ASB13, ATIC, ATP1A1, ATP1B3, AVPR2, B3GALT4, B3GALT6, BASP1, BEX3, BEX4, BFAR, BMS1, BNIP3L, BRI3, BSCL2, BYSL, BZW1, BZW2, C12orf43, C1QBP, C4orf46, C5AR2, CAAP1, CACNA1E, CARM1, CASP6, CBR1, CCDC51, CCDC86, CCND2, CCT2, CCT3, CCT4, CCT6A, CCT7, CD300C, CD68, CDC42EP3, CDK2AP1, CDK4, CDK6, CDT1, CEACAM3, CHCHD3, CHCHD4, CHD4, CHID1, CLDN10, CLN6, CLPP, CMSS1, COMMD9, COQ4, COQ8A, COQ9, COX5A, CPEB4, CREB3L2, CSE1L, CSF2RA, CSF3R, CSNK1A1L, CSTF2, CSTPP1, CTCF, CTNNBL1, CYB5B, CYP2D7, DAP, DARS1, DCTD, DDB1, DDX18, DDX20, DDX28, DGCR6L, DHODH, DHRS4, DHX15, DHX33, DKC1, DLAT, DMAC2, DNAAF5, DNAJA1, DNAJA3, DNAJC9, DNASE1L2, DOK3, DRG1, DROSHA, DSTN, DYNLL2, DYSF, EBNA1BP2, EBPL, EEF1A1, EEF1B2, EEF1G, EEF2, EEF2K, EEFSEC, EHD1, EHHADH, EI24, EIF2S1, EIF3B, EIF3D, EIF3E, EIF3F, EIF3L, EIF3M, EIF4A1, EIF4A3, EIF4EBP1, EIF4G1, EIF4H, EIF5A, EIF6, ELAC2, ELAVL1, ELOVL6, ELP5, ENDOG, ENO1, EPRS1, ERAL1, ERCC2, EXO1, EXOC4, EXOSC5, EXOSC7, EYA3, FAAP100, FABP5, FAH, FAM20B, FARSA, FCER1G, FCGR1A, FCN1, FDX1, FH, FTSJ1, FUT8, G3BP1, GALNT1, GANAB, GCAT, GCN1, GDI2, GDPD3, GEMIN5, GINS1, GLUD1, GMIP, GPN1, GPR141, GPS1, GPSM3, GRN, GRWD1, GSPT1, GSS, GTF3C6, GTPBP4, GTSF1, GYPC, HACD2, HACD3, HADH, HCK, HDDC2, HEBP1, HLA-E, HMBS, HNRNPA1, HNRNPAB, HNRNPC, HNRNPF, HNRNPH1, HNRNPR, HOMER3, HSD11B2, HSF4, HSP90AA1, HSPA8, HSPBP1, HSPD1, HTATSF1, HUWE1, HYOU1, IARS1, ICMT, IDH2, IDH3A, IER3, IFFO1, IFRD2, IFT122, IGF2BP2, IGF2R, IL10, IL17RA, IL18RAP, ILF2, IMPDH2, INKA1, IPO4, IPO7, IRAK1BP1, ISOC2, ITGA4, ITGB2, JAGN1, JUNB, KANK1, KARS1, KAT7, KCTD3, KDELR1, KDM6B, KHDRBS3, KIF1C, LANCL1, LAPTM4B, LARP1, LARP4, LAS1L, LAT, LDHB, LMTK1, LONP1, LRP10, LRP11, LRRC4, LRRC59, LSM7, LST1, LTF, LYRM2, LZTFL1, MANEA, MAP1LC3A, MAPK13, MARS2, MARVELD1, MATR3, MAZ, MBLAC2, MBNL1, MCCC2, MCFD2, MCM5, MCM6, MCUR1, MEF2B, MEFV, MEPCE, MESD, METTL1, METTL2B, MFNG, MGAM, MGST2, MIMS1, MNDA, MOB3C, MRPL10, MRPL14, MRPL20, MRPL23, MRPL24, MRPL37, MRPL39, MRPL4, MRPL42, MRPL50, MRPS16, MRPS17, MRPS18B, MRPS2, MRPS23, MRPS27, MRPS6, MRRF, MRS2, MRTO4, MSH6, MSTO1, MTHFD1, MTIF2, MTOR, MTPAP, MUL1, MVP, MYBBP1A, MYO1F, NAA30, NABP2, NAE1, NANS, NAP1L1, NASP, NAT10, NATD1, NAXE, NCF2, NDUFA8, NDUFAF4, NDUFAF8, NDUFS6, NDUFS8, NF2, NFAM1, NHP2, NIFK, NIPSNAP1, NOC2L, NOC4L, NOL9, NOP14, NOP16, NOP56, NOP58, NPM1, NPM3, NUCKS1, NUCLEOLIN, NUDC, NUDCD3, NUDT21, NUP133, NUP155, NUP93, ODC1, OGFOD1, OLA1, OSTC, OTUD1, OTUD4, PA2G4, PAAF1, PARP1, PARVB, PCBD1, PCCB, PCID2, PDCD7, PEAK3, PEBP1, PEMT, PES1, PEX3, PFAS, PFKFB3, PGRMC1, PHF6, PHPT1, PIGN, PIGO, PIK3R1, PLAUR, PLB1, PLD4, PLEKHA8, PLEKHO2, PMPCA, PNPO, POGLUT1, POGLUT2, POLA1, POLD1, POLD2, POLE3, POLR1G, POLR2E, POLR3E, PPA1, PPIF, PPIL1, PPM1G, PPP1R14B, PPP1R15A, PPP1R3B, PPP5C, PRKDC, PRMT5, PRMT7, PRPF19, PRPF8, PRPS1, PSAP, PSMB2, PSMB4, PSMC2, PSMC4, PSMF1, PSMG4, PTAFR, PTBP1, PTMA, PTPA, PTPRJ, PUM3, PWP1, PXN, PYCR1, R3HDM4, RAB33B, RAB3D, RAB43, RACK1, RAN, RANBP1, RAPGEFL1, RASGRP4, RBBP4, RBFA, RBM14, RBM27, RCC1, RCC2, RELT, RFWD3, RFX7, RIN2, RITA1, RPA1, RPF1, RPL10, RPL10A, RPL12, RPL14, RPL18A, RPL21, RPL22, RPL26L1, RPL29, RPL3, RPL35, RPL37, RPL37A, RPL38, RPL4, RPL7, RPL7A, RPL8, RPL9, RPLP0, RPS18, RPS19, RPS23, RPS27, RPS3, RPS4X, RPS5, RPS6, RPS8, RPSA, RPTOR, RPUSD3, RRS1, RUVBL2, RXRA, SACM1L, SAMM50, SART3, SBNO2, SCAMP3, SCAMP4, SCML2, SEMA4B, SERPINB6, SF3A1, SF3B3, SFXN1, SGTA, SHLD2, SHMT2, SHQ1, SIAE, SIGLEC14, SIGLEC5, SIGLEC9, SIGMAR1, SIRPA, SIRPB1, SLAIN1, SLC12A9, SLC16A3, SLC16A6, SLC19A2, SLC1A5, SLC24A4, SLC25A19, SLC25A3, SLC25A37, SLC25A39, SLC25A5, SLC25A6, SLC29A1, SLC2A1, SLC35B2, SLC38A5, SLC39A3, SLC45A4, SLC5A6, SLC67A1, SLC7A1, SLCO4A1, SLFN11, SMIM15, SMPD4, SNRNP200, SNRPA, SNRPD2, SNRPD3, SNU13, SNX5, SORD, SPI1, SRFBP1, SRP68, SRP72, SRSF1, SRSF7, TIMCC, TMA16, TMT1B, UTP25, VSIR, YBX3
Column: pone.0246107.s011.xls-LOADINGS-Primary_ID
Caption: sample variance. For and the top 575 loadings of PC1 and PC2, refer to **S3 File**  (XLS)  Click here for additional data file

Paper: PMC7864404
